Paper: PMC11742016
Source: Rummagene, which extracts columns of genes from supplementary tables. Genes are given as human symbols even where the study used another organism, and not in the table's order.

Column: 42003_2025_7515_MOESM8_ESM.xlsx-Figure1c-geneSymbol
Genes (8): BTF3L4, CRYM, HNRNPC, LAMA1, SALL1, SNCG, SRSF1, SRSF2

Column: 42003_2025_7515_MOESM8_ESM.xlsx-Figure1e-Genes
Genes (1808): A1BG, AAAS, AADAT, AAK1, AASS, AATF, ABCB6, ABCB7, ABCC9, ABCD1, ABCE1, ABCF2, ABCF3, ABCG2, ABI1, ABI3, ACACA, ACAP1, ACBD3, ACBD5, ACOD1, ACOT2, ACOT7, ACOT8, ACOX1, ACOX3, ACSF2, ACSF3, ACSL6, ACSM5, ACTC1, ACTN3, ACY1, ACY3, ACYP2, ADA, ADCY6, ADD2, ADH1A, ADH4, ADHFE1, ADNP, ADPGK, ADPRH, ADPRM, ADPRS, AEBP2, AFAP1, AFG1L, AGFG1, AGK, AGPS, AGRN, AGXT2, AHCTF1, AHCY, AHSG, AHSP, AIF1, AIP, AKAP1, AKAP5, AKAP8, AKAP9, AKT2, ALCAM, ALDH18A1, ALDH5A1, ALDOB, ALPK3, AMBP, AMD1, AMFR, ANK2, ANK3, ANKH, ANLN, ANO6, ANXA3, ANXA5, ANXA6, ANXA7, AP1G1, AP1G2, AP1M1, AP2A1, AP2M1, AP3D1, AP3M1, APEH, APEX1, APMAP, APOA1, APOA2, APOA4, APOBEC3H, APOBR, APOC1, APOC3, APOC4, APOM, AQP1, AQP7, AQR, ARAP1, ARAP3, ARCN1, ARF4, ARF5, ARF6, ARFGEF1, ARFGEF2, ARHGAP45, ARIH2, ARL1, ARL2, ARL3, ARL6IP5, ARL8A, ARL8B, ARMC6, ARPC5, ARPIN, ARRB1, ARRB2, AS3MT, ASAH1, ASAP1, ASB15, ASB2, ASF1B, ASH2L, ASNS, ASPDH, ASPH, ASPN, ATAD1, ATF7, ATF7IP, ATG3, ATG4B, ATG5, ATP4A, ATP5F1E, ATP6V0C, ATP6V1D, ATRX, ATXN2, ATXN3, AUP1, AXL, AZGP1, BACC1, BAG1, BAG3, BAK1, BANF1, BANK1, BASP1, BAX, BAZ1B, BCAM, BCAP31, BCAS2, BCL7C, BHMT, BHMT2, BICD2, BID, BIN1, BIN2, BIRC5, BLK, BLM, BLMH, BLVRB, BNIP3, BOD1, BOLA1, BOLA2, BOLA3, BPNT1, BRAF, BRAP, BRCC3, BRD4, BROX, BSDC1, BST2, BTD, BTLA, BUB3, BUD31, C12orf57, C1QB, C6orf58, C9orf78, CAAP1, CAB39, CADM1, CADM4, CALM1, CALR, CALU, CAND2, CAP2, CAPG, CARF, CARM1, CASP1, CASP3, CASP8, CASQ2, CAV1, CAV3, CBL, CBR1, CBS, CBX5, CCAR1, CCDC6, CCDC9, CCN2, CCNB1, CCNY, CCS, CCZ1, CD14, CD177, CD180, CD19, CD22, CD2AP, CD36, CD38, CD44, CD46, CD5, CD5L, CD63, CD79A, CD81, CD82, CD9, CDC16, CDC40, CDC42, CDC42EP1, CDC42EP4, CDC5L, CDC73, CDH11, CDK1, CDK13, CDK9, CDS2, CDV3, CEL, CELF2, CENPV, CERS2, CETN2, CFDP1, CGNL1, CHCHD4, CHD4, CHDH, CHERP, CHIA, CHKB, CHMP3, CHMP5, CHMP6, CHP1, CHST3, CHTOP, CIAO1, CIAO2A, CIAO2B, CILP, CILP2, CIRBP, CISD1, CISD2, CKAP4, CKAP5, CLCC1, CLHC1, CLIC4, CLIC5, CLINT1, CLIP2, CLMN, CLPP, CLYBL, CMA1, CMBL, CMPK2, CMTR1, CMYA5, CNBP, CNDP2, CNN1, CNN2, CNNM1, CNNM3, CNOT1, CNOT3, CNPY2, CNPY3, CNPY4, CNST, COA6, COA7, COASY, COG4, COG8, COPG2, COPS4, COPS5, COPS6, COPS7A, COPS7B, COQ5, COQ6, COQ7, CORO6, CORO7, COTL1, COX15, COX17, COX20, CPEB3, CPN2, CPSF1, CPSF2, CPSF6, CPT1A, CPT1B, CR2, CREB1, CRIP1, CRIP2, CRLF3, CRYAB, CRYL1, CSAD, CSDC2, CSF1R, CSK, CSN2, CSNK2B, CSPG4, CSRP1, CSRP3, CSTF2, CTDP1, CTH, CTIF, CTRB1, CTSA, CTSE, CTSG, CUL1, CUL5, CUL7, CUTA, CUTC, CUX1, CWC15, CWC27, CWF19L1, CYBC1, CYP21A2, CYRIA, CZIB, DAAM1, DAG1, DBNL, DCAF7, DCAKD, DCK, DCN, DCPS, DCTN2, DCTN4, DCTN6, DCUN1D1, DCUN1D2, DDAH2, DDC, DDOST, DDX17, DDX18, DDX20, DDX27, DDX42, DDX46, DDX5, DDX54, DDX56, DDX6, DECR2, DENR, DERA, DFFA, DGCR8, DGKZ, DGUOK, DHCR7, DHDH, DHFR, DHRS7, DHX15, DHX36, DIDO1, DIP2A, DIP2B, DIS3, DMBT1, DMPK, DNMBP, DNMT1, DOHH, DOK1, DOK3, DPM1, DPP3, DPP4, DPP7, DPY30, DPYD, DPYS, DR1, DRG1, DRG2, DSC2, DSG2, DTNA, DUS3L, DUT, DYSF, E2F4, EBNA1BP2, ECI2, ECPAS, ECSIT, EDC3, EEF1B2, EEFSEC, EFEMP1, EFL1, EFNB3, EFR3A, EGLN1, EGR2, EHBP1, EHD2, EHMT1, EIF1, EIF3E, EIF3G, EIF3H, EIF3I, EIF3K, EIF3L, ELMO1, ELN, ELOA, ELOC, ELP1, ELP2, ELP3, ELP4, EMC1, EMC3, EMC4, EMC8, ENDOV, ENY2, EPB41, EPB42, EPDR1, EPHA7, EPN1, EPN2, EPS15, ERBIN, ERCC2, ERO1A, ERP27, ERP44, ERVMER34-1, ESYT1, ETHE1, EVI2B, EVL, EXOC1, EXOC5, EXOC8, EXTL1, F11R, F13A1, FABP1, FABP2, FABP4, FABP5, FABP6, FADD, FAF2, FAHD1, FAM3C, FARP1, FBLN1, FBLN5, FBN1, FBXO7, FDX1, FEN1, FGD3, FGGY, FHL1, FHL2, FHL3, FHOD1, FHOD3, FITM1, FKBP5, FKBP8, FLOT1, FMNL1, FMNL2, FMO2, FMO3, FMOD, FNBP1, FNBP4, FNTA, FOXK1, FOXO1, FOXO3, FOXP1, FRG1, FRMD5, FSCN1, FSD2, FTCD, FXR1, FXR2, FXYD1, FYB1, FYCO1, FYN, FYTTD1, G3BP1, G3BP2, G6PD, GAA, GAB1, GABPA, GALC, GALK1, GALK2, GALT, GAMT, GANC, GAR1, GATA1, GATM, GBA1, GBP2, GBP3, GBP4, GBP5, GBP6, GBP7, GCAT, GCC2, GCH1, GCHFR, GCKR, GDPD1, GDPD2, GET3, GET4, GFM1, GFPT1, GGA2, GGA3, GGCT, GGT1, GGT5, GIPC1, GIT1, GIT2, GLDC, GLE1, GLMP, GLOD4, GLRX5, GLTP, GLYR1, GMDS, GMFB, GMFG, GMPPA, GMPPB, GMPR, GNA11, GNA12, GNA13, GNAI1, GNAI3, GNL3, GNMT, GNPAT, GON7, GOPC, GOSR2, GP1BA, GP1BB, GP5, GP9, GPAM, GPD1L, GPKOW, GPSM1, GPSM3, GPX4, GRB14, GRHPR, GRK6, GRN, GRSF1, GRWD1, GSDMD, GSK3A, GSTA3, GSTA4, GSTM3, GSTO1, GSTP1, GSTT1, GSTT2, GSTZ1, GSX1, GTF2B, GTF2I, GYS1, HACD1, HACD2, HACL1, HACL2, HADHB, HAGH, HAO1, HAO2, HARS1, HAX1, HBE1, HBS1L, HCCS, HCFC1, HCLS1, HDAC2, HDDC2, HDHD2, HDHD3, HEBP1, HEMGN, HERC4, HEXA, HEXB, HGD, HGS, HIBCH, HIGD2A, HINT1, HINT2, HIP1, HK2, HK3, HKDC1, HMGA1, HMGB3, HMGN1, HMGN5, HMMR, HMOX1, HNF1A, HNMT, HNRNPU, HOGA1, HOOK2, HPD, HPRT1, HSBP1, HSCB, HSPB1, HSPB2, HSPB6, HSPB7, HSPB8, HTR5A, HTRA1, HTT, HYI, HYKK, HYOU1, HYPK, IAH1, ICAM1, IDE, IFRD2, IGBP1, IGFBP4, IGSF8, IKBKG, IL16, ILF2, ILKAP, IMPA1, IMPA2, INF2, ING4, ING5, INMT, INPP5D, INPPL1, INSR, IPO4, IPO7, IRAG2, IRF3, IRF5, IRS1, ISCA1, ISCU, ISG15, ISOC1, IST1, ISY1, ISYNA1, ITGAM, ITIH1, ITIH2, ITIH3, ITIH4, ITM2B, ITPR1, ITPR3, ITSN1, IWS1, JAK1, JAM2, JCAD, JCHAIN, JPH1, JPH2, KANK2, KANK3, KAT7, KAT8, KCMF1, KCNQ1, KCP, KCTD8, KDM3B, KGD4, KHK, KHSRP, KIAA1217, KIF15, KIF19, KIF1B, KIF1C, KIF2A, KIFAP3, KIFBP, KLC1, KLC4, KLF1, KNG1, KRT8, KTN1, KYAT3, KYNU, LACTB, LAGE3, LAMA2, LAMA4, LAMA5, LAMB1, LAMB2, LAMC1, LAMP1, LAMP2, LARP1, LARP4, LARP7, LAS1L, LASP1, LBH, LDHB, LDHD, LEMD2, LEO1, LGMN, LIFR, LIMA1, LIMD1, LIN7A, LLPH, LMAN2, LMBRD1, LMF1, LMF2, LMNA, LMOD2, LMOD3, LMTK2, LPIN2, LPXN, LRBA, LRCH1, LRCH3, LRCH4, LRRC1, LSAMP, LSM2, LSM3, LSM4, LSM5, LSM6, LSM7, LSM8, LSP1, LTBP1, LTBP4, LTV1, LUC7L, LUZP1, LXN, LY6D, LY6E, LYN, LYVE1, LZIC, MAIP1, MAL2, MANBA, MAP1B, MAP4, MAPK1, MAPKAP1, MAPT, MARCO, MAT2B, MAVS, MAX, MBD2, MBL2, MBNL1, MBNL2, MBOAT7, MCEE, MCF2L, MCFD2, MCL1, MCM2, MCM3, MCM4, MCM5, MCM6, MCM7, MCTS1, MCUR1, MDC1, MEAF6, MED21, MEIOC, MEMO1, MEPCE, MESD, MFAP2, MFAP4, MFF, MFGE8, MFN1, MFN2, MGLL, MGP, MGST1, MGST3, MIA2, MIB1, MIEF2, MIEN1, MIF, MIGA2, MIPEP, MKLN1, MLEC, MLIP, MLX, MMAB, MMP9, MMRN1, MMS19, MOB1A, MOB3A, MPEG1, MPHOSPH10, MPI, MPV17, MRC1, MRI1, MRM3, MRS2, MSH2, MSH6, MSI2, MSRB2, MSRB3, MSTO1, MT-CYB, MTA2, MTAP, MTCH1, MTFP1, MTFR1, MTM1, MTMR3, MTOR, MTREX, MTSS1, MTSS2, MTUS2, MTX2, MX1, MXRA7, MYADM, MYCBP, MYCT1, MYD88, MYDGF, MYG1, MYH1, MYH10, MYH11, MYH3, MYH4, MYH7, MYH7B, MYH8, MYH9, MYL1, MYL11, MYL3, MYL4, MYL9, MYLK3, MYO1B, MYO1C, MYO1E, MYO1F, MYO1G, MYO9A, MYO9B, MYOM1, MYOZ2, MYPN, MYZAP, MZB1, MZT1, NAA10, NAA15, NAA30, NAA50, NAAA, NAGA, NAGK, NAGPA, NAMPT, NAPSA, NASP, NAT10, NBN, NCAM1, NCBP3, NCDN, NCF2, NCF4, NCK1, NCK2, NCKAP1, NCKAP1L, NCOA5, NCOR1, NDEL1, NDRG1, NDRG2, NDRG3, NEBL, NEDD4, NEDD9, NEFH, NEFL, NEFM, NEK10, NELFA, NELFB, NELFE, NEXN, NFE2, NFIB, NFKB1, NFKB2, NFKBIA, NFKBIE, NFS1, NFU1, NFYA, NFYB, NGDN, NGLY1, NID1, NINJ1, NIPBL, NISCH, NIT1, NIT2, NLE1, NLRX1, NMD3, NMI, NOL3, NOL7, NOL8, NOLC1, NOMO1, NONO, NOP10, NOP14, NOP16, NOP2, NOP58, NPC1, NPL, NPM1, NPM3, NPNT, NPTN, NQO1, NQO2, NR3C1, NRAP, NRBP1, NRDC, NSF, NSUN2, NSUN5, NT5C, NTAN1, NTMT1, NUB1, NUBP1, NUBPL, NUCB1, NUCB2, NUCKS1, NUDT3, NUDT5, NUDT7, NUDT9, NUMB, NUP35, NUP43, NUP50, NUP62, NUP85, NUP88, NUTF2, NVL, NXF1, OBSL1, OGA, OGFR, OGT, OPA3, OPLAH, OPTN, OS9, OSBP2, OSGEP, OSTC, OSTF1, OTC, OTUB1, OTUD4, OXR1, OXSM, P2RX4, PABPN1, PACS1, PAF1, PAFAH1B1, PAIP1, PAIP2, PAK2, PALM, PALM2AKAP2, PALMD, PANK4, PAOX, PARP3, PARVA, PARVB, PATL1, PAWR, PAX5, PBDC1, PCIF1, PCM1, PCNA, PCNP, PDCD4, PDCD5, PDCD6, PDE12, PDE3A, PDE4A, PDE6D, PDIA2, PDIA4, PDIA5, PDK1, PDK2, PDK4, PDPR, PDS5A, PDXK, PECAM1, PECR, PELO, PELP1, PEPC, PERM1, PEX1, PEX14, PEX19, PEX3, PEX6, PEX7, PFDN1, PFDN2, PFDN5, PFDN6, PGAM1, PGAM2, PGAM5, PGK2, PGM2, PGM3, PGM5, PGP, PGS1, PHAF1, PHF20, PHF5A, PHGDH, PHPT1, PIGR, PIGU, PIMREG, PIN1, PIR, PKN1, PKN2, PKP2, PLAC8, PLCD1, PLCG2, PLCL2, PLD3, PLD4, PLEK, PLIN1, PLIN2, PLIN3, PLIN4, PLIN5, PLP2, PLRG1, PLVAP, PML, PMM2, PNKP, PNPO, PNPT1, POLDIP3, POLR1D, POLR2A, POLR2D, POLR2G, POLR2I, POLR2J, POLR2L, POMP, PPIC, PPID, PPIE, PPIF, PPIG, PPIH, PPIL1, PPIL4, PPIP5K2, PPM1A, PPM1F, PPM1G, PPM1J, PPM1K, PPME1, PPOX, PPP1R12B, PPP1R13L, PPP1R3A, PPP4C, PPP4R1, PPP4R2, PPP5C, PPP6R1, PPP6R2, PPP6R3, PPT1, PPTC7, PQBP1, PRDX4, PRDX5, PREB, PRELP, PREP, PREX1, PRG2, PRG4, PROCR, PROX1, PRPF18, PRPF3, PRPF31, PRPS2, PRRC1, PRSS2, PRTN3, PSD4, PSMD7, PSMD8, PSME2, PSME3, PSME3IP1, PSMF1, PSMG1, PTBP3, PTCD2, PTCD3, PTER, PTGES2, PTGIS, PTGR1, PTGR2, PTH2, PTK2, PTK2B, PTK7, PTMA, PTMS, PTOV1, PTPA, PTPRC, PTPRJ, PUF60, PUM1, PUM2, PURA, PUS7, PXDN, PXMP2, PYCR2, PYGB, PYGL, PYHIN1, PYM1, PYURF, PZP, QDPR, QNG1, RAB21, RAB31, RAB32, RAB44, RAB4B, RAB5A, RAB5B, RAB6A, RAB8B, RAB9A, RABL6, RAC2, RACK1, RAD21, RAD50, RAE1, RAF1, RAI14, RALA, RALY, RAMAC, RAP1A, RAP1GDS1, RAP2B, RASA3, RASIP1, RBBP6, RBBP7, RBKS, RBM10, RBM12, RBM14, RBM15, RBM17, RBM22, RBM25, RBM26, RBM27, RBM28, RBM3, RBM33, RBM42, RBM47, RBM5, RBM8A, RBMS1, RBPMS, RCC2, RCN1, RCN3, RCOR1, RDH11, RDH13, RDH14, REEP6, REL, RELCH, RENBP, REPS1, REPS2, RERE, RETN, RFC1, RFC2, RFTN1, RGN, RGS10, RGS3, RHOC, RHOG, RHOT2, RIDA, RIGI, RILP, RMDN3, RMND1, RNF14, RNF20, RNF40, RNF5, RNPS1, ROCK1, ROCK2, RP2, RPE, RPIA, RRAD, RRAGA, RRAGC, RRAS2, RRM1, RRP1, RRP12, RRP36, RRS1, RSRC2, RSU1, RTCB, RTF1, RTN3, RUFY3, RUSC1, RWDD1, RWDD4, RYR1, RYR2, RYR3, S100A6, SAA4, SAAL1, SACM1L, SAE1, SAFB, SAFB2, SAMM50, SAR1A, SAR1B, SARDH, SARNP, SART3, SASH1, SASH3, SBDS, SBF1, SBNO1, SCAF4, SCAF8, SCFD1, SCFD2, SCLY, SCN2A, SCN4B, SCO1, SCOC, SCPEP1, SCRIB, SCRN3, SDC4, SDE2, SDSL, SEC13, SEC63, SECISBP2, SELENOM, SELENOO, SELENOP, SELENOS, SELL, SENP7, SENP8, SERPINF1, SERPINF2, SET, SETD7, SF3A1, SF3B1, SF3B3, SF3B4, SF3B6, SFR1, SFXN1, SFXN3, SGCA, SGCB, SGCD, SGCE, SGPL1, SHC1, SHPK, SIK3, SIKE1, SIN3A, SIPA1, SIRPA, SKA3, SKAP1, SKAP2, SKIC2, SKIC8, SKP1, SLC14A1, SLC25A10, SLC25A15, SLC2A4, SLC30A10, SLC44A2, SLFN5, SLIRP, SLK, SLMAP, SLTM, SLU7, SLX9, SMAP1, SMAP2, SMARCB1, SMC1A, SMC2, SMC3, SMC4, SMG7, SMIM1, SMPX, SMTN, SMU1, SMUG1, SMYD1, SND1, SNF8, SNRPA, SNRPD1, SNTA1, SNTB1, SNX1, SNX15, SNX18, SNX27, SNX6, SORBS3, SOX6, SP1, SP100, SP110, SP3, SPAG7, SPCS1, SPCS2, SPCS3, SPECC1, SPECC1L, SPEG, SPG7, SPI1, SPICE1, SPNS1, SPRY4, SPTA1, SRA1, SRC, SREK1, SRP14, SRP54, SRP68, SRPK2, SRPRA, SRRM1, SRRM2, SRSF3, SRSF4, SRSF6, SRSF7, SS18, SSBP1, SSRP1, SSU72, STAB2, STAG2, STAM, STAM2, STAT6, STAU1, STIM1, STING1, STK10, STK24, STK26, STK3, STK4, STMN1, STRAP, STRN, STRN3, STRN4, STT3B, STUB1, STX11, STX17, STX6, SUGP1, SULT1A1, SULT2A1, SUMF2, SUMO2, SUN2, SUOX, SUPT5H, SUPT6H, SUPV3L1, SURF1, SURF6, SUSD2, SYAP1, SYF2, SYNE1, SYNE2, SYNJ1, SYNPO, SYPL1, TACC1, TACC2, TACC3, TAF5, TAF7, TAL1, TAOK3, TAP1, TAP2, TAPBP, TASOR, TBCA, TBCB, TBCC, TBCD, TBCE, TBL1X, TBL2, TBXAS1, TCEA1, TCF7, TECRL, TEFM, TEX2, TFAM, TFRC, TGM1, THEM4, THOC1, THOC2, THOC3, THOC6, THOP1, THRB, THY1, TIA1, TIAL1, TIMM23, TIMM29, TIMM8B, TIMP3, TIPRL, TJP2, TKFC, TKT, TMA7, TMCC2, TMED1, TMED2, TMED5, TMF1, TMOD2, TMX1, TMX4, TNIP1, TNNC2, TNNI3, TNNT2, TNPO1, TNPO2, TNPO3, TNS3, TOM1, TOMM20, TOMM34, TOMM40, TOMM6, TOMM7, TOP1, TOP2A, TOP2B, TOX4, TPD52, TPP1, TPP2, TPPP, TPPP3, TPR, TPRKB, TPT1, TRA2A, TRA2B, TRADD, TRAF3IP3, TRAK1, TRAPPC14, TRIM28, TRIM3, TRIOBP, TRIP12, TRIP6, TRMT1L, TRMU, TRNT1, TSC1, TSFM, TSLIG1, TSN, TSNAX, TSPO, TSR1, TSR2, TSSC4, TTC36, TTC38, TUFM, TWF1, TWF2, TXLNA, TXLNB, TXNRD1, TXNRD2, UBA3, UBA6, UBAC1, UBE2H, UBE2M, UBE2S, UBE3A, UBE3C, UBE4B, UBFD1, UBL4A, UBR3, UBR4, UBR5, UBTF, UBXN4, UBXN7, UCHL3, UCK1, UCP1, UCP3, UFL1, UFM1, UGDH, UNK, UQCC2, UQCC4, UQCR11, USE1, USP9X, UTP18, VAC14, VAMP2, VAMP3, VAMP5, VAMP8, VASP, VAV1, VAV2, VCAM1, VCAN, VIPAS39, VPS11, VPS16, VPS18, VPS25, VPS29, VPS35, VPS45, VPS4B, VPS51, VRK1, VRK3, VTI1A, VWA1, VWA8, VWF, WAC, WAPL, WASF2, WASHC1, WASL, WBP11, WBP2, WDR1, WDR12, WDR18, WDR26, WDR37, WDR43, WDR44, WDR5, WDR82, WDR91, WFS1, WIPF1, WIPI1, WRN, WWP2, XDH, XIRP1, XIRP2, XPO5, XRCC5, XRCC6, XRN2, YAP1, YIF1B, YIPF2, YIPF3, YLPM1, ZBP1, ZC3H4, ZEB2, ZFR, ZFYVE19, ZHX3, ZNRD2, ZNRF2, ZPR1, ZYX
